Paper: PMC8441986
Gene lists read by software from the paper's tables and supplementary files (Rummagene). Names were converted to human gene symbols, whatever the organism studied; row order is not kept.

Column: NIHMS1653539-supplement-2.csv--Unnamed_2
Caption: cells were sequenced across 12 samples: 6 TW and 6 HR (Figure S2 and **Table S4**)
Genes (425): VPS28, AIM2, IL18R1, LIPA, BMP6, AOC2, MAP1A, SELL, DENND5B, DUSP4, HCAR2, TGFB1, ZDHHC18, LY86, TNFRSF8, KLHL14, CD80, CXCL11, KIR2DL1, IL32, STAT1, CD244, FTH1, CD72, CMTM2, ITGB1, VNN2, CD6, GFI1B, ZNF683, TCF7, JCHAIN, HAVCR2, PCNA, CD3E, VSIR, STAT4, RPN2, MYZAP, CCL4, LEF1, CXCL5, LGALS1, CCR6, TNFRSF13B, RNASE2, HLA-A, LY6G6F, IL1RN, BAX, PI3, CR2, TNFRSF13C, TBX21, ANPEP, SPARC, PSEN1, STAT5A, SLC25A37, IL12A, TNFRSF4, TOP2A, CD8A, PAX5, CASP5, C1orf116, LAT2, TPSAB1, MITF, IFITM3, CD70, ITGB2, NRP1, GNAZ, IER3, CD14, CCR5, LIF, IL1R2, IL7R, FOXO1, ATF6B, ARG1, GAPDH, HMMR, LCK, FUT4, RORC, DPP4, AQP9, CD300A, TNFRSF14, CCL3, AZU1, EOMES, ITGA4, PTGS2, APOBEC3G, CCL2, CCL5, GZMK, NCAM1, NCOR2, CLEC10A, IL2RB, CD4, CD33, TRIB2, P2RX5, CXCR4, TNFRSF25, FCER1A, MANSC1, HLA-DPA1, GIMAP2, CXCL1, BCL2A1, VEGFA, ELANE, CTSD, IGLL5, CASS4, CD28, TMEM97, RNASE6, FOXP3, PROM1, CCR2, CD226, RUNX3, AURKB, RGS10, CXCR1, CLEC4D, C1QB, CLC, CXCR6, TMEM158, B3GAT1, CD1B, NT5E, KLRB1, XBP1, PDIA6, LAT, TNFSF13, CXCL16, CD3G, CCL19, TXNDC5, KLRK1, SNCA, FYB1, JUN, KDELR1, NAMPT, HLA-DRA, DNM3, MGST1, NIBAN3, ITGAM, TUBB1, TNFRSF9, CD40LG, TREM1, CD37, CTSW, TLR2, SLC7A7, CD81, NCR3, PCLAF, PRDM1, CCL20, CD79B, DUSP2, F13A1, STAT3, PEAR1, MCM4, HLA-DMA, PVR, TLR8, SELPLG, FCN1, CHI3L2, CD160, TNFRSF18, BLNK, MCM2, TNFSF14, ENTPD1, PTGDR2, ICOS, CMKLR1, CD19, CTLA4, GNLY, IL12RB2, REM2, IL18RAP, AKAP19, LRRC32, MZB1, GIMAP5, GNAI2, BCL6, TCL1A, KLRF1, KLRG1, VTCN1, CD38, LTA, IL18, FCGR3A, IFITM2, CD63, LAIR2, BIRC3, DEFA3, ANXA5, BPI, PIK3IP1, BTG1, PTPRC, KLRC4, IRF8, S100A12, CD9, IL2RA, BTG2, SNX22, MME, TNF, KLRC3, RASGRF2, LAMP3, SPP1, TGFBI, BTLA, MYO18A, CD44, CCR4, ITGAE, FOSL1, CD2, NKG7, LGALS9, IL15RA, ADAMTS2, NCR2, PDCD1LG2, CXCL10, CD274, IL4R, RAB36, CD52, CD209, MMD, FYN, RGS1, CD5, ADGRE1, FCER1G, IL1B, MKI67, YBX3, TLR9, CAVIN2, FCRL2, MS4A1, CX3CR1, KLRD1, STAT6, TCF4, FCRL1, TRAT1, CHI3L1, ICOSLG, ENKUR, CXCL8, BLK, IRF4, MPIG6B, CLU, CCL22, IL12RB1, LGALS3, CD48, IKZF2, TIGIT, ZAP70, CD8B, CBLB, IL6, NCR1, MYC, MMP9, QPCT, CD79A, TXK, THBD, JUNB, ICAM1, CLEC4E, CXCL3, CD1C, CCR7, ADA, CD1A, IL23R, CXCR2, CD247, FCER2, ADGRG3, HLA-DQB1, KIT, PDCD1, ITGA1, MRC1, TRPC6, NINJ2, TNFSF10, UBE2C, ITGB3, PASK, TLR7, PRF1, PRKAR2B, VSIG4, VPREB3, KLRC1, LAG3, GZMH, ALAS2, DOCK8, THY1, EGR3, GZMA, FOXP1, CD3D, PTTG2, CPA3, PDIA4, S100A10, LYN, SH3BGRL2, FAS, CD24, S100A9, CCR10, TSPAN9, XPO6, TSPAN32, CD83, CD86, CXCL9, FOSB, ABLIM3, VMO1, EBF1, DUSP1, CD22, IFNG, RORA, CD163, BACH2, CNOT2, CXCL2, CTTN, CD69, CCR9, IFNGR1, ZBTB16, CD74, POU2AF1, TNFRSF17, CD40, LAMP1, IL15, F5, PCSK6, PIK3AP1, ITGAX, CCR3, AVPR1A, IGBP1, KCNE3, FLT3, IL3RA, MYLK, CD7, THBS1, CD34, TNFSF13B, C1QA, TGFB3, LAP3, ARL4C, FASLG, CD36, GZMB, CXCR5, GNG11, CD200, CXCR3, EGR1, CST7, CD27, TYMS, BCL11B, CSF2, CCR1, RIPOR2, IL6R, IKZF1, GAB2, FN1, CCND2, BCL2, CTSG, TNFSF8, LTB, BIN2, LILRB4

Column: NIHMS1653539-supplement-3.csv--Unnamed_5
Caption: due to spaceflight-induced chromatin changes, we used scATAC-seq on 11,344 cells (Figure S3 and **Table S5**)
Genes (217): CCR5, GZMH, ENTPD1, JUN, FLT3, CD63, CXCL2, IFNGR1, CD74, DUSP1, TBX21, IFITM2, LGALS3, TREM1, TNFRSF14, CASP5, CD81, IER3, STAT3, FCER1A, IL1B, CD300A, ITGAM, ITGAX, BTG2, SPARC, VSIR, CD33, CCL4, TNFRSF9, TNFSF10, POU2AF1, FCGR3A, CD40LG, S100A10, RUNX3, CXCL8, APOBEC3G, CXCR3, CD40, CD7, SLC7A7, HLA-DQB1, TNFSF13, PRDM1, HLA-DMA, FN1, IGBP1, ADAMTS2, IFITM3, ARL4C, LGALS1, CD2, TLR8, CD24, VTCN1, SELL, GIMAP5, CD38, CCR1, HAVCR2, BTLA, IL18, IL6R, S100A12, RNASE6, ITGA4, IL3RA, CXCR4, PIK3AP1, EGR1, CNOT2, IFNG, TNFSF14, FOSB, CD79A, DOCK8, CST7, SELPLG, YBX3, CD9, F5, QPCT, GZMK, CD86, PRF1, NAMPT, CLU, CD80, CD69, HLA-DRA, RIPOR2, LGALS9, BLNK, TNFRSF18, CCL3, CD28, IL4R, CX3CR1, IKZF1, THBD, CTLA4, LAT, GAPDH, MGST1, NCOR2, CD27, IL18RAP, CHI3L2, TXNDC5, PVR, BPI, FASLG, CD5, MME, LIPA, VNN2, FCER1G, DPP4, IL32, BIN2, LY86, CD36, CD163, PSEN1, RGS10, PDCD1LG2, CD37, CD48, NKG7, TNFSF8, ANXA5, ICAM1, TNF, PTPRC, KLRK1, F13A1, TGFBI, IL18R1, ADGRE1, ADA, BCL6, TNFSF13B, PTGDR2, FYN, RGS1, TLR2, JUNB, CD14, VSIG4, KLRF1, KCNE3, KLRB1, CXCL16, TLR7, NCR1, TSPAN32, C1QA, FAS, CD34, LAMP1, IL12RB2, S100A9, GZMB, CTSD, PIK3IP1, RPN2, LAP3, CCR2, PDIA6, STAT5A, MYC, GIMAP2, NCAM1, ITGB2, CD52, RNASE2, TNFRSF4, HLA-DPA1, FYB1, FCN1, THBS1, HCAR2, PCNA, DUSP2, PDIA4, PTGS2, LILRB4, BMP6, ITGB3, CLEC4E, LYN, IRF4, BTG1, HLA-A, LAT2, CXCR6, GNAI2, IRF8, CLEC10A, KLRD1, CD226, CD8A, ITGA1, BCL2A1, IL7R, AQP9, TNFRSF8, VPS28, BCL11B, ITGB1, SH3BGRL2, XBP1, PDCD1, CD6, CXCR5, CD274
